Paper: PMC7118901
Gene lists read by software from the paper's tables and supplementary files (Rummagene). Names were converted to human gene symbols, whatever the organism studied; row order is not kept.

Column: 12943_2020_1190_MOESM6_ESM.xlsx-Table_S4-Unnamed_3
Caption: peaks showed a significant decrease or increase in m6A modifications (p < 0.05, Table **S4**)  Additional file 6 Table S4. m6A-seq analysis in HCT116 WT and METTL3-knockout cells
Genes (2336): A4GALT, AAR2, AARS1, ABCB6, ABCC1, ABCC10, ABCC3, ABCF2, ABHD12, ABHD17A, ABHD2, ABL1, ABL2, ABT1, ABTB1, ABTB2, ACBD3, ACIN1, ACO2, ACSL5, ACVR1, ACVR1B, ADAM15, ADAM17, ADAP1, ADAR, ADCY3, ADCY6, ADCY7, ADD1, ADD3, ADGRG1, ADGRG6, ADO, ADORA2B, ADPGK, ADRM1, AEBP2, AEN, AFDN, AFF1, AFF4, AFMID, AGAP3, AGO2, AGPAT2, AGRN, AHCYL1, AHDC1, AHNAK, AHR, AJM1, AJUBA, AKAP1, AKAP11, AKAP13, AKAP17A, AKAP8, AKIRIN2, AKT1S1, AKT2, ALDH16A1, ALDH1B1, ALDH3B1, ALKBH5, ALPK3, AMBRA1, AMIGO2, AMMECR1, AMMECR1L, AMOTL2, ANAPC2, ANAPC7, ANKH, ANKHD1, ANKHD1-EIF4EBP3, ANKIB1, ANKRD10, ANKRD11, ANKRD13C, ANKRD17, ANKRD40, ANKRD49, ANKRD50, ANKS1A, ANKS6, ANO1, ANO8, ANO9, ANXA11, AOC1, AP1AR, AP1G1, AP1G2, AP2B1, AP3S2, AP5B1, APBA3, APBB2, APC, APH1A, APOL6, APP, AQP3, AQP5, ARAP1, ARC, AREL1, ARF6, ARFGAP1, ARFGEF1, ARFGEF3, ARHGAP12, ARHGAP27, ARHGAP29, ARHGAP32, ARHGAP33, ARHGAP35, ARHGAP4, ARHGAP5, ARHGAP8, ARHGDIA, ARHGEF12, ARHGEF16, ARHGEF17, ARHGEF19, ARHGEF2, ARHGEF26, ARHGEF40, ARHGEF9, ARID1A, ARID1B, ARID4B, ARID5B, ARIH1, ARL17A, ARL4A, ARL4D, ARL5B, ARL6IP4, ARMC5, ARMC6, ARPIN-AP3S2, ARRB1, ARRDC1, ARRDC2, ARSJ, ARVCF, ASAP1, ASB13, ASF1A, ASH1L, ASPHD1, ASPHD2, ASXL1, ASXL2, ATF3, ATF4, ATF5, ATF7IP, ATG101, ATG13, ATG2A, ATG9A, ATMIN, ATN1, ATOX1, ATP11A, ATP1B1, ATP2A2, ATP2B4, ATP6V0C, ATP9A, ATRN, ATRX, ATXN1, ATXN1L, ATXN2, ATXN7, ATXN7L3, ATXN7L3B, AUNIP, AURKAIP1, AUTS2, AVL9, AXIN1, AZGP1, B3GAT2, B3GNT2, B3GNT3, B4GALT2, B9D2, BACE1, BACH1, BAG3, BAG5, BAHD1, BAZ1A, BAZ1B, BAZ2A, BBC3, BBS12, BCAM, BCAN, BCAR1, BCAR3, BCAS1, BCCIP, BCKDK, BCL2L1, BCL7A, BCL9L, BCR, BEST1, BGN, BHLHE41, BICD1, BICD2, BICDL1, BICRA, BIN1, BIRC6, BLCAP, BLOC1S3, BLOC1S4, BLTP2, BMF, BMP2K, BMP4, BOK, BORCS6, BPNT2, BPTF, BRAT1, BRD10, BRD2, BRD7, BRF1, BRPF3, BSDC1, BTBD2, BTBD3, BTG2, BTN3A2, BTNL9, C11orf68, C19orf12, C19orf25, C19orf33, C19orf47, C1RL, C1orf122, C1orf159, C1orf198, C1orf74, C21orf58, C2orf42, C5orf15, C5orf22, C5orf24, C6orf120, C6orf132, C6orf141, C6orf89, C8orf82, C9orf152, C9orf40, CA12, CABLES1, CABLES2, CACFD1, CACNB3, CACTIN, CACUL1, CALCOCO1, CALM3, CALML4, CALU, CAMK2D, CAMK2G, CAMK2N1, CAMKK1, CAMLG, CAMSAP3, CANT1, CAPN10, CAPN15, CARHSP1, CARNS1, CARS2, CASP7, CBARP, CBFA2T2, CBL, CBR1, CBX2, CBX4, CBX6, CBY1, CCDC120, CCDC142, CCDC34, CCDC57, CCDC78, CCDC85B, CCDC9, CCDC93, CCDC9B, CCM2, CCNF, CCNK, CCNL2, CCNT2, CCSER2, CD14, CD164, CD276, CD44, CD59, CDC25A, CDC34, CDC42BPB, CDC42BPG, CDC42EP2, CDC42EP4, CDC42EP5, CDC42SE1, CDC50B, CDCA4, CDH1, CDH3, CDHR5, CDK10, CDK13, CDK18, CDKN1B, CDKN1C, CDKN2B, CDKN2C, CDR2, CDR2L, CDS1, CDYL, CEACAM1, CEBPA, CEBPB, CEBPD, CEBPG, CELSR1, CELSR2, CELSR3, CEMIP2, CENPB, CENPF, CEP170B, CEP192, CEP85, CEP95, CERS2, CERT1, CES2, CFLAR, CFTR, CGN, CHAC1, CHCHD7, CHD2, CHD6, CHD7, CHD9, CHDH, CHID1, CHKA, CHLSN, CHMP1A, CHMP1B, CHMP4B, CHMP6, CHPF, CHPF2, CHST12, CHST14, CHTF8, CHTOP, CIAO3, CIC, CIPC, CIRSR, CITED4, CIZ1, CKAP4, CKAP5, CLCN7, CLDN12, CLDN2, CLDN3, CLDN4, CLEC3A, CLIC1, CLINT1, CLIP2, CLN3, CLN5, CLP1, CLTC, CMTR2, CNNM3, CNOT12, CNOT6, COA4, COASY, COBL, COL16A1, COL18A1, COL27A1, COMMD5, COQ8B, CORO2A, COX19, COX6B2, CPEB3, CPNE1, CPNE7, CPSF6, CPSF7, CPTP, CRAMP1, CRB3, CRCP, CREB3L1, CREBBP, CREBZF, CRK, CRKL, CRYBG2, CSNK1A1, CSNK1D, CSNK1G2, CSPG4, CSRNP1, CSRNP2, CST3, CTBP1, CTCF, CTDP1, CTDSP2, CTDSPL, CTNND1, CTSC, CTSZ, CTTN, CUL1, CXCR4, CYB5R3, CYBC1, CYP2R1, CYP2S1, CYSRT1, DAG1, DAGLB, DAPK1, DAPK3, DARS2, DAXX, DBF4, DBN1, DBNDD2, DBNL, DCAF15, DCAF5, DCAF7, DCTPP1, DCUN1D1, DDAH1, DDHD1, DDIT4, DDX17, DDX19B, DDX21, DDX23, DDX42, DDX46, DDX5, DDX55, DEAF1, DECR2, DEDD2, DEF8, DENND11, DGCR2, DGKE, DGKQ, DGKZ, DGLUCY, DHCR24, DHX15, DHX30, DHX32, DIDO1, DIP2A, DLGAP4, DMPK, DMTN, DMWD, DNAJB1, DNAJB12, DNAJB6, DNAJC14, DNAJC21, DNAJC30, DNAJC5, DNASE1L2, DND1, DNMBP, DNMT1, DOK4, DOLK, DOT1L, DPEP1, DPH7, DPM2, DPY19L3, DR1, DRC4, DSP, DST, DTX4, DUSP1, DUSP16, DUSP3, DUSP4, DUSP5, DUSP8, DVL1, DYNLL1, DYNLT4, DYRK2, E2F1, E2F3, E2F4, EARS2, ECE1, EDC3, EEF1D, EEIG1, EFCAB14, EFNB1, EFNB2, EGLN1, EGLN2, EGR1, EHBP1, EHD1, EHD2, EHD4, EHF, EIF3A, EIF3B, EIF3C, EIF3L, EIF4G1, EIF4G2, EIF5B, ELF2, ELF3, ELK4, ELL, ELOVL1, EMC1, EME2, EML4, ENAH, ENC1, ENDOD1, ENDOG, ENGASE, ENO3, ENTPD6, ENTR1, EP300, EPB41L1, EPC1, EPCAM, EPHA2, EPHB6, EPN1, EPN2, EPN3, EPS8L2, ERAL1, ERC1, ERF, ERMP1, ERRFI1, ERVK3-1, ESRP2, ESRRA, ETF1, ETS2, ETV3, ETV5, EVA1B, EVA1C, EVI5, EXOC3, EXOC8, EXOSC4, EXPH5, EXT1, EZR, F11R, F2R, F2RL1, FADD, FAM107B, FAM110A, FAM110C, FAM111B, FAM120A, FAM131A, FAM131B, FAM174A, FAM174C, FAM185A, FAM193A, FAM219A, FAM50A, FAM53B, FAM53C, FAM81A, FAM89A, FAM89B, FAM8A1, FANCF, FARP1, FAT1, FBP1, FBRSL1, FBXL15, FBXL18, FBXL19, FBXL3, FBXL8, FBXO21, FBXO34, FBXO41, FBXO45, FBXO46, FBXW5, FEM1B, FFAR4, FGF19, FGFRL1, FHIP1B, FHL3, FIZ1, FJX1, FKBP10, FKRP, FLAD1, FLCN, FLNA, FLNB, FLRT1, FLRT3, FNIP2, FOSL2, FOXA1, FOXA3, FOXC1, FOXK1, FOXK2, FOXO1, FOXO3, FOXO4, FOXO6, FOXQ1, FRAT2, FREM2, FRK, FRMD8, FRY, FSCN2, FTH1, FTSJ1, FURIN, FUT1, FUT3, FUT4, FZD5, FZD6, FZD7, G0S2, GADD45B, GADD45GIP1, GALNS, GALNT3, GAREM1, GARRE1, GARS1, GAS2L1, GASK1B, GATA2, GATA6, GATAD2A, GBA2, GCC1, GCLC, GCNT3, GCOM1, GDF15, GEMIN4, GET4, GFOD1, GGPS1, GGT6, GID8, GIGYF2, GIPC2, GJB1, GJC2, GLB1, GLCE, GLI1, GLS, GLYR1, GMCL1, GMEB2, GNA12, GNAZ, GNB1L, GNE, GNL3L, GOLGA4, GOLGA8A, GOLGA8B, GOLGB1, GOLIM4, GOLPH3, GON4L, GOSR1, GPATCH4, GPATCH8, GPBP1, GPN2, GPR107, GPR146, GPR153, GPR35, GPR37, GPRC5A, GPRC5C, GPS1, GPT2, GPX2, GRAMD4, GRHL2, GRHL3, GRPEL2, GRWD1, GSE1, GSK3B, GSPT1, GTF2F1, GTF3C4, GTF3C5, GTPBP2, GTPBP6, GUCD1, GUK1, GZF1, H1-10, H1-2, H2AC6, H2AJ, H2AX, H2BC12, H2BC21, H2BC5, H3C14, H6PD, HAGHL, HAUS6, HCAR1, HCFC1, HCN3, HDGF, HDHD3, HDLBP, HECA, HECTD1, HELZ, HELZ2, HERPUD2, HES1, HEXIM1, HEXIM2, HGS, HID1, HIF1A, HIRIP3, HIVEP1, HK2, HLA-F, HLCS, HMGCS1, HMGXB3, HNF4A, HNRNPA0, HNRNPF, HNRNPH2, HNRNPL, HNRNPUL1, HNRNPUL2, HOXA3, HOXA6, HOXA9, HOXB3, HOXB6, HOXB7, HOXB8, HPS6, HS3ST1, HS6ST1, HSBP1L1, HSF4, HSPA14, HSPA1A, HSPA1B, HSPG2, HTRA2, HYAL2, ICMT, ICOSLG, IDS, IDUA, IER2, IER3, IER5, IER5L, IFIH1, IFIT1, IFIT3, IFNAR1, IFNLR1, IFT140, IFT22, IFT54, IGBP1, IGF1R, IGF2, IGFBP4, IGSF3, IGSF9, IHH, IKZF4, IKZF5, IL17RA, IL18BP, IL20RA, IL4R, IL6R, ILF3, IMP3, ING1, ING5, INIP, INKA2, INO80B, INO80D, INPP5E, INPPL1, INSR, INTS11, INTS3, IPO13, IPO7, IQANK1, IQCE, IRF1, IRF2BP1, IRF2BP2, IRF2BPL, IRF3, IRS1, IRS2, IRX2, ISG15, ISOC2, IST1, ISY1-RAB43, ITGA1, ITGA3, ITGA6, ITGB4, ITGB5, ITGB8, ITM2C, ITPK1, ITPKA, ITPR3, ITPRID2, ITPRIP, ITPRIPL2, ITSN1, ITSN2, IVD, JADE1, JADE2, JCAD, JMY, JRK, JUN, JUNB, JUND, KANK1, KANK2, KANSL1, KANSL1L, KAT2A, KAT6B, KATNIP, KBTBD6, KCNC3, KCNE3, KCNK5, KCNK6, KCNQ4, KCTD1, KCTD10, KCTD11, KCTD17, KDELR2, KDF1, KDM2A, KDM4A, KDM5A, KDM5C, KDM6A, KEAP1, KHNYN, KIAA0232, KIAA1143, KIAA1217, KIAA1958, KIAA2013, KICS2, KIDINS220, KIF1C, KIF5B, KIRREL1, KLC2, KLF11, KLF12, KLF13, KLF15, KLF5, KLF6, KLHDC7A, KLHL18, KLHL21, KLHL22, KLHL36, KLHL42, KLHL9, KMT2A, KMT2B, KMT2C, KMT2D, KMT5C, KRI1, KRT20, KRT8, KRT80, LAD1, LARP1, LARP6, LASP1, LATS2, LBHD1, LCMT2, LCOR, LDLRAD2, LDLRAP1, LEMD3, LENG8, LGALS3BP, LGR4, LHFPL2, LIMA1, LIMCH1, LIMD1, LIME1, LIMK1, LMBR1, LMBRD2, LMF2, LMNA, LMNTD2, LMO4, LMTK1, LMTK2, LMTK3, LNP1, LNX2, LONP1, LOXL1, LPAR2, LPCAT1, LPIN2, LPP, LRATD2, LRFN4, LRG1, LRP10, LRP11, LRP5, LRPAP1, LRRC10B, LRRC14, LRRC24, LRRC41, LRRC56, LRRC61, LRRC75A, LRRC8A, LRRC8B, LRRC8E, LRRFIP1, LSM14A, LSR, LTAP1, LTB4R, LTB4R2, LTBR, LUC7L3, LUZP1, LYSMD4, LZTS2, LZTS3, MAD2L1BP, MADD, MAF1, MAFG, MAFK, MAGED1, MAGEF1, MALL, MAML1, MAN1A1, MAN1A2, MAN2A2, MAN2B2, MANBA, MANSC1, MAP3K1, MAP3K10, MAP3K11, MAP3K3, MAP3K4, MAP3K9, MAP4K2, MAP4K4, MAP7, MAP7D1, MAPK11, MAPK12, MAPK13, MAPK1IP1L, MAPK6, MAPK8IP3, MARCHF9, MARCKSL1, MARK2, MARK3, MARVELD1, MARVELD3, MATCAP2, MAVS, MAZ, MBD3, MBNL2, MBP, MBTPS1, MBTPS2, MCCC2, MCF2L, MCL1, MCM3, MCM3AP, MCRIP2, MDC1, MDN1, MECP2, MED12, MED13, MED15, MED17, MED24, MED29, MEGF9, MESD, MET, METRNL, METTL13, METTL21A, METTL25B, MEX3A, MEX3C, MEX3D, MFAP1, MFAP3, MFHAS1, MFN2, MFSD11, MFSD12, MGA, MGAT1, MGAT2, MGAT4B, MGAT5, MGRN1, MICAL2, MICALL1, MICALL2, MID1IP1, MIDEAS, MIEF2, MIMS1, MINDY2, MINDY4, MINPP1, MIS18BP1, MISP, MKI67, MKLN1, MLEC, MLST8, MMP14, MMP15, MMP24, MMP24OS, MNX1, MOB2, MOB3C, MOCS3, MOGS, MON1B, MON2, MORF4L2, MPHOSPH8, MPRIP, MPST, MRFAP1, MRFAP1L1, MRFAP1L2, MRGBP, MRNIP, MRPL12, MRPL17, MRPL34, MRPL43, MRPS18A, MRPS27, MRPS34, MSANTD3, MSH6, MSL1, MSN, MSRB1, MST1R, MTA2, MTCL1, MTG1, MTG2, MTMR3, MTPN, MTSS2, MUC5AC, MXD3, MXD4, MYBL2, MYC, MYD88, MYEOV, MYH10, MYH14, MYH9, MYL5, MYO10, MYO18A, MYO1E, MYO6, MYO9B, MYORG, MYRF, MYZAP, MZF1, MZT2B, N4BP2L2, NAA10, NAA50, NAB2, NACC1, NACC2, NADK, NAGLU, NAIF1, NAPRT, NASP, NAT9, NAXD, NCDN, NCOA2, NCOA6, NCOR2, NCS1, NDEL1, NDRG1, NDRG3, NDST2, NDUFS3, NECTIN1, NECTIN2, NEDD8, NEDD9, NEK9, NEU3, NEURL4, NF2, NFAT5, NFATC2IP, NFE2L1, NFIC, NFX1, NFYA, NHERF1, NHLRC2, NHS, NHSL1, NHSL3, NIBAN2, NINJ1, NKD2, NLGN2, NME3, NMT1, NOA1, NOB1, NOL4L, NOMO1, NOP14, NOP9, NOTCH1, NPIPA3, NPIPB13, NPIPB4, NPIPB5, NPLOC4, NPRL3, NR2F2, NR2F6, NR4A1, NRARP, NRBP2, NRDC, NRF1, NRGN, NRIP1, NSD2, NSMCE3, NSRP1, NT5E, NTHL1, NTMT1, NTN4, NTSR1, NUCB1, NUCLEOLIN, NUDC, NUDT19, NUDT22, NUFIP2, NUMA1, NUP62, NUS1, NXN, OAS3, OBSCN, OCLN, OGA, OGFR, OGT, OIP5, ONECUT2, OPHN1, ORAI2, OS9, OSBPL2, OSGIN1, OSR1, OTUD4, OTULINL, OVOL1, OXLD1, OXR1, OXSR1, P2RY11, P4HB, PA2G4, PABIR1, PABPC1L, PABPN1, PADI1, PAFAH1B1, PAFAH1B2, PAN2, PAN3, PANK2, PAQR4, PAQR7, PARD6A, PARP10, PARP9, PATZ1, PAXIP1, PC, PCBP1, PCF11, PCGF3, PCID2, PCMTD1, PCMTD2, PCNX3, PDCD11, PDCL, PDE10A, PDE3B, PDE4DIP, PDE8A, PDGFC, PDIA3, PDP2, PDPK1, PDS5B, PDXDC1, PDZD8, PEAK1, PEAR1, PEDS1, PEDS1-UBE2V1, PELI1, PELI2, PELP1, PER3, PEX6, PFKFB3, PFN1, PGAP6, PGBD2, PGCKA1, PGGHG, PGM1, PGP, PGPEP1, PHB1, PHB2, PHC3, PHETA1, PHF2, PHF20, PHF3, PHLDA1, PHLDA2, PHLDA3, PHLDB1, PHRF1, PI4KB, PIAS1, PIAS4, PICALM, PICK1, PIDD1, PIGM, PIK3C2A, PIK3R4, PILRB, PIM3, PIP5K1C, PITPNC1, PITX1, PITX2, PIWIL4, PJA1, PKD1, PKN2, PKP2, PKP3, PKP4, PLA2G15, PLA2R1, PLCD3, PLEC, PLEKHA4, PLEKHA6, PLEKHA7, PLEKHB1, PLEKHG2, PLEKHG3, PLEKHH3, PLIN5, PLK2, PLOD3, PLPP6, PLXNA1, PLXNA2, PLXNA3, PLXNB1, PLXNB2, PLXNB3, PLXND1, PM20D2, PMAIP1, PMEPA1, PNISR, PNMA1, PNN, PNRC1, PODXL2, POFUT1, POLD4, POLR1D, POLR1G, POLR2A, POLR2H, POLR2I, POLR2M, POLR3E, POLR3H, POLRMT, POM121, POMGNT2, POP4, POU3F1, PPARGC1B, PPDPF, PPIB, PPIG, PPM1B, PPM1G, PPP1R12C, PPP1R13B, PPP1R15B, PPP1R16A, PPP1R37, PPP1R9B, PPP2CA, PPP2R5A, PPP2R5B, PPP2R5D, PPP3CA, PPP4C, PPP6R1, PPP6R2, PQBP1, PRDM1, PRDM4, PRKCE, PRKDC, PRMT6, PRNP, PROSER2, PRPF3, PRPF31, PRPF38B, PRR12, PRR15, PRR15L, PRR4, PRR5-ARHGAP8, PRR5L, PRRC2A, PRRC2C, PRSS8, PRXL2A, PSCA, PSD4, PSEN1, PSEN2, PSKH1, PTEN, PTGES3, PTGFRN, PTMA, PTMS, PTOV1, PTP4A1, PTP4A2, PTPDC1, PTPMT1, PTPN14, PTPN18, PTPN21, PTPRF, PUF60, PUM1, PURA, PURB, PUS7, PVR, PWWP2A, PWWP2B, PWWP3A, PXDC1, PXN, PXYLP1, PYCR1, PYCR3, PYGB, PYGO2, QPRT, QRICH1, QSER1, QSOX2, QTGAL, RAB10, RAB14, RAB17, RAB1B, RAB20, RAB21, RAB24, RAB26, RAB35, RAB40C, RAB43, RAB5A, RAB5C, RAB5IF, RAB7A, RABAC1, RABL6, RAC1, RAF1, RAI1, RALGAPA2, RALGDS, RALY, RAMP1, RANBP2, RANBP6, RAP2A, RAP2B, RASA1, RASAL2, RASD1, RASEF, RASGRF2, RASSF10, RASSF7, RAVER2, RBAK, RBBP6, RBBP8NL, RBFOX2, RBM12, RBM12B, RBM14-RBM4, RBM15, RBM17, RBM25, RBM27, RBM33, RBM38, RBM4, RBM45, RBM4B, RCE1, RDH10, REL, RELCH, RELL2, REPIN1, RESF1, REST, REV1, REXO1, RFFL, RGPD5, RGS3, RHBDF1, RHBDF2, RHBDL1, RHOB, RHOF, RHOG, RHOU, RHPN1, RIC8A, RIN2, RIOX1, RIPK4, RIPOR1, RLIM, RNASEH2C, RNASET2, RNF10, RNF11, RNF111, RNF126, RNF128, RNF13, RNF139, RNF183, RNF185, RNF20, RNF213, RNF24, RNF40, RNF41, RNF43, RNH1, RNPEPL1, ROCK1, ROCK2, ROGDI, ROR1, RPL28, RPL36A-HNRNPH2, RPL36AL, RPL37, RPL41, RPL7L1, RPP25, RPS19BP1, RPUSD1, RRAGA, RRBP1, RREB1, RRP7A, RSF1, RSL1D1, RSPH9, RTEL1, RTKN, RTL10, RTL6, RTN4, RTN4R, RUFY1, RUSC1, RXRA, S100A6, S100P, SACK1H, SAE1, SAMD1, SAMD4A, SAP30, SAP30L, SAPCD2, SARM1, SARS1, SART1, SATB1, SBK1, SC5D, SCAF1, SCAF4, SCAND1, SCARB1, SCD, SCYL2, SDC1, SDF2, SDHAF1, SDR42E1, SEC16A, SEC22A, SEC24A, SEC24C, SEC61A1, SEL1L3, SELENOI, SEMA3A, SEMA3B, SEMA4B, SEMA4G, SENP5, SEPHS2, SEPTIN9, SERF2, SERPINA5, SERPINF2, SERPINH1, SERTAD1, SERTAD2, SERTAD3, SET, SETD1A, SETD1B, SETD5, SETD7, SETDB1, SF1, SF3A1, SF3B5, SFN, SFPQ, SFSWAP, SGK2, SGMS1, SGMS2, SGPP1, SGSH, SH2B3, SH2D4A, SH3BGRL3, SH3BP2, SH3BP4, SH3BP5L, SH3D19, SH3RF2, SH3TC1, SHARPIN, SHB, SHC1, SHH, SHROOM3, SIAH2, SIGMAR1, SIPA1, SIPA1L1, SIPA1L3, SIRT7, SKAP2, SKIL, SLC10A3, SLC12A2, SLC12A7, SLC16A5, SLC17A9, SLC1A5, SLC1A7, SLC25A10, SLC25A23, SLC25A25, SLC25A29, SLC25A36, SLC25A37, SLC25A44, SLC25A6, SLC26A1, SLC27A1, SLC27A3, SLC29A1, SLC2A1, SLC2A10, SLC30A1, SLC33A1, SLC33A2, SLC35A2, SLC35A4, SLC35B2, SLC35B4, SLC35C1, SLC35E1, SLC35E2B, SLC35E4, SLC35H1, SLC37A3, SLC38A1, SLC38A10, SLC39A3, SLC39A7, SLC3A2, SLC40A1, SLC41A1, SLC45A3, SLC45A4, SLC46A1, SLC52A2, SLC52A3, SLC5A3, SLC61A1, SLC66A1, SLC67A2, SLC6A8, SLC71A1, SLC7A1, SLC7A5, SLC7A6, SLC7A6OS, SLC9A1, SLC9A3, SLC9A8, SLC9D1, SLCO4A1, SLFN5, SLITRK6, SLMAP, SMAD3, SMAD5, SMAD6, SMAD7, SMAP1, SMARCA4, SMARCA5, SMARCC2, SMC1A, SMG1, SMG5, SMG7, SMIM5, SMOX, SMPD1, SNAP47, SNAPC4, SNCG, SND1, SNN, SNRK, SNRNP25, SNRNP70, SNTB1, SNX19, SNX22, SNX33, SNX8, SOCS4, SOCS6, SON, SOSTDC1, SOWAHB, SOWAHC, SOX12, SOX13, SOX4, SOX9, SP1, SP3, SP5, SP6, SPACA6, SPATA13, SPATA2, SPATA2L, SPATA6L, SPATS2L, SPEN, SPG7, SPHK2, SPICE1, SPIN4, SPINT1, SPINT2, SPNS2, SPPL2B, SPRED2, SPRING1, SPRTN, SPRY4, SPSB2, SPTBN1, SPTBN2, SPTLC2, SPTY2D1, SQLE, SQSTM1, SRC, SRCAP, SREK1, SRF, SRRM1, SRRM2, SRRT, SRSF2, SRSF4, SRXN1, SSNA1, SSPN, SSR2, ST14, ST3GAL1, ST3GAL2, STAMBPL1, STARD10, STARD3, STARD7, STAT6, STAU1, STBD1, STEAP3, STIP1, STK10, STK11, STK25, STK32C, STOML1, STUB1, STX6, SUDS3, SUGP2, SUN1, SUOX, SUPT5H, SUPT6H, SUSD6, SYDE2, SYMPK, SYNGAP1, SYNGR2, SYTL2, SZRD1, TACC2, TAF1C, TAF2, TAF5L, TAF6L, TAF7, TAFAZZIN, TANC1, TANGO2, TAOK1, TAOK3, TAPBP, TARBP1, TARDBP, TASOR, TASOR2, TBC1D10B, TBC1D14, TBC1D16, TBC1D17, TBC1D24, TBC1D25, TBC1D2B, TBCB, TBX3, TCAF1, TCEAL4, TCEAL9, TCF20, TCF3, TCF7, TCF7L2, TCHP, TCOF1, TEAD1, TEAD2, TEAD4, TECPR2, TECR, TEF, TELO2, TEPSIN, TET2, TET3, TEX10, TEX264, TGFBR2, TGFBRAP1, TGIF2-RAB5IF, TGOLN2, THAP11, THAP2, THAP7, THBS1, THEM6, THRAP3, TIAL1, TICAM1, TIGD5, TINAGL1, TIPARP, TIRAP, TJAP1, TJP2, TLCD3A, TLE1, TLNRD1, TM9SF3, TMC6, TMC8, TMED9, TMEM102, TMEM11, TMEM115, TMEM120B, TMEM123, TMEM125, TMEM170A, TMEM175, TMEM184A, TMEM185B, TMEM186, TMEM203, TMEM248, TMEM250, TMEM259, TMEM39B, TMEM43, TMEM51, TMEM63B, TMEM65, TMEM74B, TMEM79, TMEM80, TMTC2, TMUB1, TNFAIP1, TNFRSF10A, TNFRSF10B, TNFRSF14, TNFRSF21, TNK2, TNPO3, TNRC18, TNS3, TOB2, TOLLIP, TOM1L2, TOMM70, TOP1, TOP3A, TOR4A, TP53I11, TPBG, TPCN1, TPM3, TPM4, TPPP3, TPRG1L, TPRN, TPST1, TRABD, TRAF4, TRAF5, TRAK1, TREX1, TREX2, TRIAP1, TRIB1, TRIB3, TRIM10, TRIM11, TRIM14, TRIM15, TRIM2, TRIM24, TRIM25, TRIM27, TRIM3, TRIM31, TRIM32, TRIM39, TRIM4, TRIM44, TRIM56, TRIM65, TRIOBP, TRIP10, TRIP12, TRIR, TRMT44, TRMT61A, TRMT61B, TRNP1, TRPS1, TRRAP, TSC22D1, TSC22D2, TSC22D3, TSC22D4, TSFM, TSKU, TSNARE1, TSPAN14, TSPAN4, TSPAN5, TSPYL1, TSPYL2, TSPYL4, TSSC4, TST, TSTD2, TTC22, TTI1, TTLL4, TTYH3, TUBA4A, TUBB4B, TUBGCP6, TUG1, TULP4, TUSC1, TUSC2, TWNK, TXNDC12, TXNRD1, U2AF2, UBAC1, UBALD1, UBALD2, UBAP1, UBE2A, UBE2D3, UBE2G2, UBE2J2, UBE2L3, UBE2O, UBE2Q1, UBE4B, UBIAD1, UBL3, UBL4A, UBN1, UBQLN2, UBQLN4, UBTD1, UBTF, UBXN1, UFSP1, UGT1A1, UGT1A10, UGT1A8, ULK3, UNC93B1, UPF1, UPF2, UQCC3, UQCR11, URB2, URI1, USF2, USH1C, USP1, USP10, USP21, USP22, USP31, USP38, USP42, USP45, USP54, USP8, USPL1, UVSSA, VASP, VCPIP1, VEGFA, VKORC1, VPS13D, VPS18, VPS26B, VPS37B, VPS51, VPS72, VWA2, WASHC2C, WASL, WBP2, WDCP, WDFY1, WDR20, WDR24, WDR25, WDR26, WDR27, WDR33, WDR45B, WDR53, WDR55, WDR5B, WDR6, WDR81, WDR82, WDR90, WEE1, WIPI2, WLS, WNK1, WNK2, WNK4, WNT11, WNT7B, WRN, WRNIP1, WTAP, WWC3, XBP1, XPO1, YAP1, YARS1, YARS2, YBX1, YDJC, YJEFN3, YJU2B, YOD1, YTHDF1, YTHDF2, YTHDF3, YWHAG, YWHAH, YWHAQ, YY1, YY2, ZBED3, ZBED4, ZBED6, ZBTB11, ZBTB12, ZBTB14, ZBTB18, ZBTB2, ZBTB21, ZBTB22, ZBTB34, ZBTB35, ZBTB37, ZBTB38, ZBTB4, ZBTB40, ZBTB42, ZBTB45, ZBTB46, ZBTB5, ZBTB7A, ZBTB7B, ZC3H10, ZC3H11A, ZC3H13, ZC3H4, ZCCHC2, ZCCHC3, ZDHHC3, ZDHHC5, ZDHHC8, ZFC3H1, ZFP36, ZFP36L1, ZFP36L2, ZFP62, ZFP91, ZFTA, ZFTRAF1, ZFX, ZFYVE19, ZGPAT, ZHX2, ZHX3, ZKSCAN1, ZKSCAN8, ZMIZ1, ZMIZ2, ZMYND11, ZMYND8, ZNF106, ZNF121, ZNF189, ZNF232, ZNF239, ZNF24, ZNF263, ZNF276, ZNF281, ZNF282, ZNF292, ZNF3, ZNF316, ZNF324, ZNF326, ZNF394, ZNF398, ZNF417, ZNF432, ZNF467, ZNF503, ZNF507, ZNF513, ZNF514, ZNF517, ZNF518A, ZNF524, ZNF526, ZNF532, ZNF552, ZNF555, ZNF574, ZNF576, ZNF579, ZNF580, ZNF581, ZNF587, ZNF589, ZNF592, ZNF598, ZNF609, ZNF623, ZNF628, ZNF629, ZNF638, ZNF641, ZNF644, ZNF668, ZNF672, ZNF703, ZNF710, ZNF74, ZNF746, ZNF75D, ZNF764, ZNF775, ZNF776, ZNF780A, ZNF783, ZNF787, ZNF800, ZNF814, ZNF837, ZNF841, ZNF865, ZNFX1, ZNHIT1, ZNHIT2, ZNRD2, ZNRF1, ZNRF2, ZNRF3, ZSCAN21, ZSCAN29, ZSCAN9, ZSWIM3, ZXDC, ZZZ3
